Gene lists read by software from the paper's tables and supplementary files (Rummagene). Names were converted to human gene symbols, whatever the organism studied; row order is not kept.

Genes (1068): ABHD8, ABT1, ACBD4, ACO2, ACOT12, ACOT13, ACP2, ACP6, ACTBL2, ACTN1, ADAM19, ADAM29, ADAMTS9, ADIPOR1, ADRA1B, ADSL, AGTRAP, AHNAK, AKAP1, AKTIP, ALAS1, ALDH5A1, ALK, ALKAL2, ALS2, AMBRA1, AMFR, AMIGO3, AMT, ANGPTL7, ANKFN1, ANKLE1, ANKRD34A, ANKRD35, ANKRD54, ANKRD55, ANO8, AOC2, AOX1, AP5B1, APEH, APOBEC3A, APOBEC3B, APOBEC3C, APOBEC3D, APOBEC3F, APOBEC3G, AQP4, ARFGAP2, ARHGAP1, ARHGAP27, ARID5B, ARIH2, ARL17A, ARL17B, ARL5B, ARL8B, ARMC3, ARMC6, ARMH2, ARMS2, ARPC2, ARTN, ASPHD2, ASTN2, ASXL1, ATE1, ATF4, ATG10, ATG13, ATP13A1, ATP6V0B, ATP6V1D, ATP6V1G1, ATRIP, ATXN3, ATXN7, AZI2, B2M, B3GAT3, B4GALNT4, BABAM1, BABAM2, BAIAP2L2, BANF1, BBS1, BCL9, BECN1, BEST1, BHLHE40, BMI1, BOLA1, BOLL, BRINP1, BRMS1, BSN, BTG3, BTN1A1, BTN2A1, BTN2A2, BTN3A1, BTN3A2, BTN3A3, BUB3, C10orf88, C11orf68, C11orf86, C17orf67, C1QTNF4, C21orf91, C22orf31, C2orf66, C3orf49, C3orf62, C5orf15, C5orf34, C5orf52, C6orf62, C9orf152, CA10, CACNA1I, CACNA2D2, CADPS, CAMKV, CAMP, CAPNS2, CARD11, CARMIL1, CASP10, CASP8, CASZ1, CATSPER2, CATSPERB, CATSPERT, CBX6, CBY1, CCDC117, CCDC121, CCDC170, CCDC24, CCDC25, CCDC51, CCDC71, CCDC85B, CCDC87, CCDC88C, CCM2L, CCND1, CCNDBP1, CCS, CD151, CD160, CD248, CD83, CDAN1, CDC25A, CDC27, CDH2, CDH8, CDHR4, CDK1, CDK15, CDKN2A, CDKN2B, CDYL2, CELSR3, CEND1, CENPE, CENPS, CENPS-CORT, CEP15, CES1, CES5A, CFL1, CFLAR, CHD9, CHEK2, CHID1, CHRM4, CHRNA2, CHST9, CILP2, CIMIP7, CISH, CKAP5, CKMT1A, CKMT1B, CKMT2, CLEC2L, CLEC3A, CLINT1, CLIP4, CLK1, CLU, CMC1, CNEP1R1, COIL, COL7A1, COMMD3, COMMD3-BMI1, COMMD7, COMP, COPE, CORT, COX11, CPSF2, CRACR2B, CRBN, CREB3L1, CRHR1, CRISPLD1, CRLF1, CRY2, CRYBA4, CRYBB1, CRYZ, CSNK1E, CST6, CSTPP1, CTDSPL2, CTH, CTSF, CTSW, CUEDC1, CUL9, CXADR, CXCR1, CXCR2, CXXC4, CYB561D2, CYB5R1, CYFIP2, CYLD, CYRIB, DAG1, DAGLA, DALRD3, DCAF5, DCAKD, DCDC2, DCPH1, DDA1, DDB2, DDX17, DDX4, DFFA, DGKE, DGKZ, DLK2, DMC1, DNAJB7, DNAJC1, DNAL4, DNMT3B, DNPH1, DOCK3, DPH2, DPP3, DRAP1, DRG1, DTNBP1, DYNLRB2, EBF1, EBLN1, EBLN2, EDEM1, EDN1, EEF1G, EFCAB13, EFEMP2, EGR2, EIF1AD, EIF3B, EIF3J, EIF3L, ELAVL2, ELFN1, ELL, ELL3, ELOVL2, EMB, EMID1, ENSA, ENTHD1, EOMES, EP300, EPB42, EPHX2, EPS8L2, ERH, ERICH3, ESCO2, ESR1, ETNK2, EWSR1, EXD2, EXOSC10, F2, FADS1, FADS2, FADS3, FAM110C, FAM227A, FBLN5, FBXW12, FCHO1, FEN1, FES, FGF10, FGF19, FGFR2, FIBP, FKBP8, FLACC1, FMNL1, FNDC4, FNDC9, FOSL1, FOSL2, FOXA1, FOXP1, FOXS1, FPGT, FPGT-TNNI3K, FRMD5, FTCDNL1, FTH1, FTO, FURIN, GABBR1, GAL, GALNT14, GALNT16, GAPT, GATAD2A, GATD1, GCKR, GDF15, GDF9, GLRA3, GMIP, GMNN, GMPPB, GMPR, GNA12, GNAI2, GNAO1, GNAT1, GNL3, GOLGA5, GOLM2, GOLT1A, GOSR2, GPBP1, GPN1, GPR26, GPR68, GPX1, GPX5, GPX6, GRAP2, GRK2, GSDMC, GSTCD, GTF3C3, GTPBP1, GTPBP3, H1-1, H1-2, H1-3, H1-4, H1-5, H1-6, H2AC1, H2AC11, H2AC12, H2AC13, H2AC14, H2AC15, H2AC16, H2AC17, H2AC20, H2AC21, H2AC4, H2AC6, H2AC7, H2AC8, H2BC1, H2BC11, H2BC12, H2BC13, H2BC14, H2BC15, H2BC17, H2BC21, H2BC3, H2BC5, H2BC9, H3C1, H3C10, H3C11, H3C12, H3C2, H3C3, H3C4, H3C6, H3C7, H3C8, H4C1, H4C11, H4C12, H4C13, H4C2, H4C3, H4C4, H4C5, H4C6, H4C7, H4C8, H4C9, HAPLN4, HARBI1, HAUS2, HCN1, HEMK1, HFE, HIPK2, HIVEP1, HJV, HLF, HM13, HMGCS1, HMGN4, HMX2, HMX3, HNF4G, HOMER3, HOXB1, HOXB2, HPS4, HSCB, HSD17B2, HSPA13, HSPA4, HTRA1, HYAL1, HYAL2, HYAL3, HYCC2, HYI, HYPK, IFITM10, IFNA10, IFNA14, IFNA16, IFNA17, IFNA21, IFNA4, IFNA6, IFNA7, IFNE, IFRD2, IFT172, IGFBP2, IGFBP5, IGFBP7, IGHMBP2, IHO1, IL31RA, IL6ST, IMPDH2, INKA1, INPP5J, INSL3, IP6K1, IP6K2, IPO13, IRX3, IRX5, IRX6, ISL1, ISYNA1, ITGA10, ITGB3, ITPR1, IYD, JAK3, JARID2, JMJD1C, JOSD1, KANSL1, KAT5, KCNJ4, KCTD1, KDELR3, KDM2A, KDM4A, KDM7A, KIAA0319, KIAA1217, KIF1B, KIF2B, KIF3B, KISS1, KLC2, KLC4, KLF4, KLHDC3, KLHDC8A, KLHDC8B, KLHL26, KLHL9, KLRG2, KPNB1, KREMEN1, KXD1, L3MBTL2, LAMB2, LBH, LCLAT1, LCMT2, LEAP2, LGALS2, LHX8, LIMK2, LIX1L, LMNTD2, LPAR2, LPCAT2, LRFN4, LRIG1, LRP4, LRRC25, LRRC37A, LRRC37A2, LRRC3B, LRRC53, LRRC57, LRRC73, LRRIQ3, LRRN2, LSM11, LSMEM2, LTO1, MAD1L1, MADD, MAF, MAFF, MAJIN, MALRD1, MAN2A2, MANF, MAP1A, MAP1S, MAP3K1, MAP3K11, MAPDA, MAPKAPK3, MAPT, MARS2, MAS1L, MAU2, MBIP, MCHR1, MDK, MDM4, MEA1, MED8, MFAP1, MGAT3, MIEF1, MIER3, MIPOL1, MITF, MLLT10, MMD, MMP2, MN1, MON1A, MPP3, MPP4, MPV17L2, MRGPRF, MRM2, MRPL11, MRPL21, MRPL33, MRPL34, MRPS30, MRTFA, MSRB2, MST1, MST1R, MT1A, MT1B, MT1E, MT1F, MT1G, MT1H, MT1M, MT1X, MT2A, MT4, MTAP, MTFP1, MTMR11, MTMR3, MUS81, MVB12A, MYC, MYCT1, MYEOV, MYL4, MYLIP, MYLK2, MYRF, NCAN, NCKIPSD, NDUFA13, NDUFAF3, NDUFB1, NEBL, NEGR1, NEK10, NFASC, NGLY1, NICN1, NIF3L1, NKAPL, NKD1, NKX2-1, NKX2-8, NME6, NMT1, NNT, NOG, NOL4L, NOL7, NPAS4, NPRL2, NPTXR, NR2F6, NRBF2, NRDE2, NRIP1, NSF, NSMCE4A, NSUN6, NUAK2, NUDT1, NUDT17, NUDT21, NUDT7, OAT, OCEL1, OGFOD1, OR10C1, OR11A1, OR12D2, OR12D3, OR14J1, OR2B2, OR2B3, OR2B6, OR2H1, OR2H2, OR2J1, OR2J2, OR2J3, OR2W1, OR5V1, ORC2, OTUB2, OTUD1, OTUD7B, OVOL1, OXSM, P4HTM, PACS1, PACSIN3, PAIP1, PAPPA, PARP12, PARP8, PATL2, PAX9, PBK, PBRM1, PBX4, PC, PCARE, PCNX3, PCTP, PDE4DIP, PDIA3, PDRG1, PDZK1, PDZRN3, PELI3, PEX11B, PEX14, PEX2, PEX39, PEX6, PFKFB4, PGA5, PGBD1, PGD, PGPEP1, PHF21A, PHF5A, PIAS3, PICK1, PIDD1, PIK3C2B, PIK3IP1, PIP4K2A, PITPNB, PLA2G6, PLAGL2, PLB1, PLCG2, PLCL1, PLCXD3, PLEKHA1, PLEKHA6, PLEKHD1, PLEKHG1, PLEKHM1, PLEKHO1, PLK2, PLPP1, PLVAP, PLXDC2, PLXNB1, PNPLA2, PNPO, POC1A, POFUT1, POLH, POLR1C, POLR2L, POLR3A, POLR3C, POLR3GL, POM121L2, POU5F1B, PPA2, PPIL3, PPIP5K1, PPM1M, PPP1CB, PPP1R15B, PPP4R2, PPP4R3A, PRICKLE2, PRIMA1, PRKAR2A, PRR15L, PRSS16, PSMD6, PSME3, PSMG3, PSTK, PTGER3, PTK2B, PTK7, PTPRF, QRICH1, RAB3C, RAB3IL1, RAD23B, RAD51B, RANBP9, RARB, RASGRF2, RASSF1, RBAK, RBBP5, RBKS, RBL2, RBM14, RBM14-RBM4, RBM15B, RBM4, RBM4B, RBM5, RBM6, RBM8A, RBX1, RCCD1, RCE1, RDH11, RDH12, REN, REX1BD, RFXANK, RHBDD3, RHOA, RHOD, RIMOC1, RIN1, RIPOR2, RMND1, RNASEH2C, RNF115, RNF123, RNF145, RNF182, RNF215, RPGRIP1L, RPL18A, RPL3, RPL37A, RPL7L1, RPLP2, RPRML, RPS19BP1, RPS23, RPS24, RRP36, RTKN2, RUFY4, SACK1F, SALL1, SAMSN1, SART1, SATB2, SCAND3, SCGB1D1, SCGB2A1, SCGN, SCPEP1, SDK1, SDR42E1, SELENOM, SELENOP, SEMA3F, SERF2, SERINC4, SERPINA10, SETD9, SETMAR, SEZ6L, SF3B4, SGSM3, SHISA5, SHROOM1, SIPA1, SIRT5, SKIDA1, SKP1, SLC16A8, SLC17A1, SLC17A2, SLC17A3, SLC17A4, SLC22A5, SLC25A17, SLC25A20, SLC25A21, SLC25A22, SLC25A26, SLC26A6, SLC27A1, SLC29A2, SLC38A9, SLC39A9, SLC4A1AP, SLC4A7, SLC5A5, SLC6A2, SNRPE, SNTN, SNX20, SNX32, SNX8, SOX30, SP6, SPAG6, SPATA32, SPCS3, SPDYA, SPINK8, SPPL2C, SPTBN2, SRF, SRM, SRRD, SRSF1, SSBP2, SSBP4, ST13, ST3GAL3, STARD9, STH, STRADB, STRC, STXBP4, SUGP1, SUGP2, SUMF1, SUMO1, SUN2, SUPT7L, SV2A, SYNE1, SYNGR1, SYNPR, SYT12, SZT2, TAB1, TAF4B, TALDO1, TBC1D7, TBX21, TBXAS1, TC2N, TCTA, TDP2, TET2, TGM5, TGM7, THOC5, THOC7, TJAP1, TLR4, TM6SF2, TM9SF4, TMA7, TMEM100, TMEM115, TMEM132A, TMEM161A, TMEM167A, TMEM184A, TMEM184B, TMEM221, TMEM229B, TMEM237, TMEM245, TMEM258, TMEM267, TMEM268, TMEM59L, TMEM80, TMEM81, TMEM89, TNC, TNFSF15, TNFSF8, TNNI3K, TNP1, TNRC6B, TOB2, TOGARAM2, TOM1L1, TOMM22, TOP2B, TOP6BL, TOX3, TP53BP1, TPO, TPST2, TPX2, TRAIP, TRAK2, TREX1, TRIM25, TRIM27, TRIM32, TRIM35, TRIM38, TRIM69, TRIP11, TRMT61B, TSSK6, TTBK1, TTBK2, TTC1, TTC28, TTC6, TTYH3, TUBGCP4, TUSC2, TUT1, TXNIP, TYW3, UBA52, UBA7, UBD, UBLCP1, UBR1, UCN2, UPF1, UQCRC1, UQCRQ, USHBP1, USP19, USP25, USP4, VAT1L, VCAN, VDAC1, VIP, VPS45, WDR11, WDR43, WDR6, WDR76, WHRN, WNT3, WNT9B, WWOX, XBP1, XKR7, XPNPEP3, XPO5, XRCC4, YIF1A, YIPF3, YJEFN3, YPEL5, ZBED6, ZC2HC1A, ZC3H11A, ZCCHC9, ZCWPW2, ZDHHC24, ZFHX4, ZFP36L1, ZFPM2, ZFYVE26, ZKSCAN3, ZKSCAN4, ZKSCAN8, ZMIZ1, ZMYND10, ZNF101, ZNF165, ZNF184, ZNF311, ZNF318, ZNF322, ZNF365, ZNF391, ZNF408, ZNF429, ZNF430, ZNF486, ZNF493, ZNF506, ZNF512, ZNF589, ZNF626, ZNF708, ZNF714, ZNF738, ZNF90, ZNF93, ZNRF3, ZRANB2, ZSCAN12, ZSCAN16, ZSCAN23, ZSCAN29, ZSCAN31, ZSCAN9
Column: mmc10.xlsx-Table_S9-Unnamed_2

Genes (1068): ABHD8, ABT1, ACBD4, ACO2, ACOT12, ACOT13, ACP2, ACP6, ACTBL2, ACTN1, ADAM19, ADAM29, ADAMTS9, ADIPOR1, ADRA1B, ADSL, AGTRAP, AHNAK, AKAP1, AKTIP, ALAS1, ALDH5A1, ALK, ALKAL2, ALS2, AMBRA1, AMFR, AMIGO3, AMT, ANGPTL7, ANKFN1, ANKLE1, ANKRD34A, ANKRD35, ANKRD54, ANKRD55, ANO8, AOC2, AOX1, AP5B1, APEH, APOBEC3A, APOBEC3B, APOBEC3C, APOBEC3D, APOBEC3F, APOBEC3G, AQP4, ARFGAP2, ARHGAP1, ARHGAP27, ARID5B, ARIH2, ARL17A, ARL17B, ARL5B, ARL8B, ARMC3, ARMC6, ARMH2, ARMS2, ARPC2, ARTN, ASPHD2, ASTN2, ASXL1, ATE1, ATF4, ATG10, ATG13, ATP13A1, ATP6V0B, ATP6V1D, ATP6V1G1, ATRIP, ATXN3, ATXN7, AZI2, B2M, B3GAT3, B4GALNT4, BABAM1, BABAM2, BAIAP2L2, BANF1, BBS1, BCL9, BECN1, BEST1, BHLHE40, BMI1, BOLA1, BOLL, BRINP1, BRMS1, BSN, BTG3, BTN1A1, BTN2A1, BTN2A2, BTN3A1, BTN3A2, BTN3A3, BUB3, C10orf88, C11orf68, C11orf86, C17orf67, C1QTNF4, C21orf91, C22orf31, C2orf66, C3orf49, C3orf62, C5orf15, C5orf34, C5orf52, C6orf62, C9orf152, CA10, CACNA1I, CACNA2D2, CADPS, CAMKV, CAMP, CAPNS2, CARD11, CARMIL1, CASP10, CASP8, CASZ1, CATSPER2, CATSPERB, CATSPERT, CBX6, CBY1, CCDC117, CCDC121, CCDC170, CCDC24, CCDC25, CCDC51, CCDC71, CCDC85B, CCDC87, CCDC88C, CCM2L, CCND1, CCNDBP1, CCS, CD151, CD160, CD248, CD83, CDAN1, CDC25A, CDC27, CDH2, CDH8, CDHR4, CDK1, CDK15, CDKN2A, CDKN2B, CDYL2, CELSR3, CEND1, CENPE, CENPS, CENPS-CORT, CEP15, CES1, CES5A, CFL1, CFLAR, CHD9, CHEK2, CHID1, CHRM4, CHRNA2, CHST9, CILP2, CIMIP7, CISH, CKAP5, CKMT1A, CKMT1B, CKMT2, CLEC2L, CLEC3A, CLINT1, CLIP4, CLK1, CLU, CMC1, CNEP1R1, COIL, COL7A1, COMMD3, COMMD3-BMI1, COMMD7, COMP, COPE, CORT, COX11, CPSF2, CRACR2B, CRBN, CREB3L1, CRHR1, CRISPLD1, CRLF1, CRY2, CRYBA4, CRYBB1, CRYZ, CSNK1E, CST6, CSTPP1, CTDSPL2, CTH, CTSF, CTSW, CUEDC1, CUL9, CXADR, CXCR1, CXCR2, CXXC4, CYB561D2, CYB5R1, CYFIP2, CYLD, CYRIB, DAG1, DAGLA, DALRD3, DCAF5, DCAKD, DCDC2, DCPH1, DDA1, DDB2, DDX17, DDX4, DFFA, DGKE, DGKZ, DLK2, DMC1, DNAJB7, DNAJC1, DNAL4, DNMT3B, DNPH1, DOCK3, DPH2, DPP3, DRAP1, DRG1, DTNBP1, DYNLRB2, EBF1, EBLN1, EBLN2, EDEM1, EDN1, EEF1G, EFCAB13, EFEMP2, EGR2, EIF1AD, EIF3B, EIF3J, EIF3L, ELAVL2, ELFN1, ELL, ELL3, ELOVL2, EMB, EMID1, ENSA, ENTHD1, EOMES, EP300, EPB42, EPHX2, EPS8L2, ERH, ERICH3, ESCO2, ESR1, ETNK2, EWSR1, EXD2, EXOSC10, F2, FADS1, FADS2, FADS3, FAM110C, FAM227A, FBLN5, FBXW12, FCHO1, FEN1, FES, FGF10, FGF19, FGFR2, FIBP, FKBP8, FLACC1, FMNL1, FNDC3A, FNDC4, FNDC9, FOSL1, FOSL2, FOXA1, FOXP1, FOXS1, FPGT, FPGT-TNNI3K, FRMD5, FTCDNL1, FTH1, FTO, FURIN, GABBR1, GAL, GALNT14, GALNT16, GAPT, GATAD2A, GATD1, GCKR, GDF15, GDF9, GLRA3, GMIP, GMNN, GMPPB, GMPR, GNA12, GNAI2, GNAO1, GNAT1, GNL3, GOLGA5, GOLM2, GOLT1A, GOSR2, GPBP1, GPN1, GPR26, GPR68, GPX1, GPX5, GPX6, GRAP2, GRK2, GSDMC, GSTCD, GTF3C3, GTPBP1, GTPBP3, H1-1, H1-2, H1-3, H1-4, H1-5, H1-6, H2AC1, H2AC11, H2AC12, H2AC13, H2AC14, H2AC15, H2AC16, H2AC17, H2AC20, H2AC21, H2AC4, H2AC6, H2AC7, H2AC8, H2BC1, H2BC11, H2BC12, H2BC13, H2BC14, H2BC15, H2BC17, H2BC21, H2BC3, H2BC5, H2BC9, H3C1, H3C10, H3C11, H3C12, H3C2, H3C3, H3C4, H3C6, H3C7, H3C8, H4C1, H4C11, H4C12, H4C13, H4C2, H4C3, H4C4, H4C5, H4C6, H4C7, H4C8, H4C9, HAPLN4, HARBI1, HAUS2, HCN1, HEMK1, HFE, HIPK2, HIVEP1, HJV, HLF, HM13, HMGCS1, HMGN4, HMX2, HMX3, HNF4G, HOMER3, HOXB1, HOXB2, HPS4, HSCB, HSD17B2, HSPA13, HSPA4, HTRA1, HYAL1, HYAL2, HYAL3, HYCC2, HYI, HYPK, IFITM10, IFNA10, IFNA14, IFNA16, IFNA17, IFNA21, IFNA4, IFNA6, IFNA7, IFNE, IFRD2, IFT172, IGFBP2, IGFBP5, IGFBP7, IGHMBP2, IHO1, IL31RA, IL6ST, IMPDH2, INKA1, INPP5J, INSL3, IP6K1, IP6K2, IPO13, IRX3, IRX5, IRX6, ISL1, ISYNA1, ITGA10, ITGB3, ITPR1, IYD, JAK3, JARID2, JMJD1C, JOSD1, KANSL1, KAT5, KCNJ4, KCTD1, KDELR3, KDM2A, KDM4A, KDM7A, KIAA0319, KIAA1217, KIF1B, KIF2B, KIF3B, KISS1, KLC2, KLC4, KLF4, KLHDC3, KLHDC8A, KLHDC8B, KLHL26, KLHL9, KLRG2, KPNB1, KREMEN1, KXD1, L3MBTL2, LAMB2, LBH, LCLAT1, LCMT2, LEAP2, LGALS2, LHX8, LIMK2, LIX1L, LMNTD2, LPAR2, LPCAT2, LRFN4, LRIG1, LRP4, LRRC25, LRRC37A, LRRC37A2, LRRC3B, LRRC53, LRRC57, LRRC73, LRRIQ3, LRRN2, LSM11, LSMEM2, LTO1, MAD1L1, MADD, MAF, MAFF, MAJIN, MALRD1, MAN2A2, MANF, MAP1A, MAP1S, MAP3K1, MAP3K11, MAPDA, MAPKAPK3, MAPT, MARS2, MAS1L, MAU2, MBIP, MCHR1, MDK, MDM4, MEA1, MED8, MFAP1, MGAT3, MIEF1, MIER3, MIPOL1, MITF, MLLT10, MMD, MMP2, MN1, MON1A, MPP3, MPP4, MPV17L2, MRGPRF, MRM2, MRPL11, MRPL21, MRPL33, MRPL34, MRPS30, MRTFA, MSRB2, MST1, MST1R, MT1A, MT1B, MT1E, MT1F, MT1G, MT1H, MT1M, MT1X, MT2A, MT4, MTAP, MTFP1, MTMR11, MTMR3, MUS81, MVB12A, MYC, MYCT1, MYEOV, MYL4, MYLIP, MYLK2, MYRF, NCAN, NCKIPSD, NDUFA13, NDUFAF3, NDUFB1, NEBL, NEGR1, NEK10, NFASC, NGLY1, NICN1, NIF3L1, NKAPL, NKD1, NKX2-1, NKX2-8, NME6, NMT1, NNT, NOG, NOL4L, NOL7, NPAS4, NPRL2, NPTXR, NR2F6, NRBF2, NRDE2, NRIP1, NSF, NSMCE4A, NSUN6, NUAK2, NUDT1, NUDT17, NUDT21, NUDT7, OAT, OCEL1, OGFOD1, OR10C1, OR11A1, OR12D2, OR12D3, OR14J1, OR2B2, OR2B3, OR2B6, OR2H1, OR2H2, OR2J1, OR2J2, OR2J3, OR2W1, OR5V1, ORC2, OTUB2, OTUD1, OTUD7B, OVOL1, OXSM, P4HTM, PACS1, PACSIN3, PAIP1, PAPPA, PARP12, PARP8, PATL2, PAX9, PBK, PBRM1, PBX4, PC, PCARE, PCNX3, PCTP, PDE4DIP, PDIA3, PDRG1, PDZK1, PDZRN3, PELI3, PEX11B, PEX14, PEX2, PEX39, PEX6, PFKFB4, PGA5, PGBD1, PGD, PGPEP1, PHF21A, PHF5A, PIAS3, PICK1, PIDD1, PIK3C2B, PIK3IP1, PIP4K2A, PITPNB, PLA2G6, PLAGL2, PLB1, PLCG2, PLCL1, PLCXD3, PLEKHA1, PLEKHA6, PLEKHD1, PLEKHG1, PLEKHM1, PLEKHO1, PLK2, PLPP1, PLVAP, PLXDC2, PLXNB1, PNPLA2, PNPO, POC1A, POFUT1, POLH, POLR1C, POLR2L, POLR3A, POLR3C, POLR3GL, POM121L2, POU5F1B, PPA2, PPIL3, PPIP5K1, PPM1M, PPP1CB, PPP1R15B, PPP4R2, PPP4R3A, PRICKLE2, PRIMA1, PRKAR2A, PRR15L, PRSS16, PSMD6, PSME3, PSMG3, PSTK, PTGER3, PTK2B, PTK7, PTPRF, QRICH1, RAB3C, RAB3IL1, RAD23B, RAD51B, RANBP9, RARB, RASGRF2, RASSF1, RBAK, RBBP5, RBKS, RBL2, RBM14, RBM14-RBM4, RBM15B, RBM4, RBM4B, RBM5, RBM6, RBM8A, RBX1, RCCD1, RCE1, RDH11, RDH12, REN, REX1BD, RFXANK, RHBDD3, RHOA, RHOD, RIMOC1, RIN1, RIPOR2, RMND1, RNASEH2C, RNF115, RNF123, RNF145, RNF182, RNF215, RPGRIP1L, RPL18A, RPL3, RPL37A, RPL7L1, RPLP2, RPRML, RPS19BP1, RPS23, RPS24, RRP36, RTKN2, RUFY4, SACK1F, SALL1, SAMSN1, SART1, SATB2, SCAND3, SCGB1D1, SCGB2A1, SCGN, SCPEP1, SDK1, SDR42E1, SELENOP, SEMA3F, SERF2, SERINC4, SERPINA10, SETD9, SETMAR, SEZ6L, SF3B4, SGSM3, SHISA5, SHROOM1, SIPA1, SIRT5, SKIDA1, SKP1, SLC16A8, SLC17A1, SLC17A2, SLC17A3, SLC17A4, SLC22A5, SLC25A17, SLC25A20, SLC25A21, SLC25A22, SLC25A26, SLC26A6, SLC27A1, SLC29A2, SLC38A9, SLC39A9, SLC4A1AP, SLC4A7, SLC5A5, SLC6A2, SNRPE, SNTN, SNX20, SNX32, SNX8, SOX30, SP6, SPAG6, SPATA32, SPCS3, SPDYA, SPINK8, SPPL2C, SPTBN2, SRF, SRM, SRRD, SRSF1, SSBP2, SSBP4, ST13, ST3GAL3, STARD9, STH, STRADB, STRC, STXBP4, SUGP1, SUGP2, SUMF1, SUMO1, SUN2, SUPT7L, SV2A, SYNE1, SYNGR1, SYNPR, SYT12, SZT2, TAB1, TAF4B, TALDO1, TBC1D7, TBX21, TBXAS1, TC2N, TCTA, TDP2, TET2, TGM5, TGM7, THOC5, THOC7, TJAP1, TLR4, TM6SF2, TM9SF4, TMA7, TMEM100, TMEM115, TMEM132A, TMEM161A, TMEM167A, TMEM184A, TMEM184B, TMEM221, TMEM229B, TMEM237, TMEM245, TMEM258, TMEM267, TMEM268, TMEM59L, TMEM80, TMEM81, TMEM89, TNC, TNFSF15, TNFSF8, TNNI3K, TNP1, TNRC6B, TOB2, TOGARAM2, TOM1L1, TOMM22, TOP2B, TOP6BL, TOX3, TP53BP1, TPO, TPST2, TPX2, TRAIP, TRAK2, TREX1, TRIM25, TRIM27, TRIM32, TRIM35, TRIM38, TRIM69, TRIP11, TRMT61B, TSSK6, TTBK1, TTBK2, TTC1, TTC28, TTC6, TTYH3, TUBGCP4, TUSC2, TUT1, TXNIP, TYW3, UBA52, UBA7, UBD, UBLCP1, UBR1, UCN2, UPF1, UQCRC1, UQCRQ, USHBP1, USP19, USP25, USP4, VAT1L, VCAN, VDAC1, VIP, VPS45, WDR11, WDR43, WDR6, WDR76, WHRN, WNT3, WNT9B, WWOX, XBP1, XKR7, XPNPEP3, XPO5, XRCC4, YIF1A, YIPF3, YJEFN3, YPEL5, ZBED6, ZC2HC1A, ZC3H11A, ZCCHC9, ZCWPW2, ZDHHC24, ZFHX4, ZFP36L1, ZFPM2, ZFYVE26, ZKSCAN3, ZKSCAN4, ZKSCAN8, ZMIZ1, ZMYND10, ZNF101, ZNF165, ZNF184, ZNF311, ZNF318, ZNF322, ZNF365, ZNF391, ZNF408, ZNF429, ZNF430, ZNF486, ZNF493, ZNF506, ZNF512, ZNF589, ZNF626, ZNF708, ZNF714, ZNF738, ZNF90, ZNF93, ZNRF3, ZRANB2, ZSCAN12, ZSCAN16, ZSCAN23, ZSCAN29, ZSCAN31, ZSCAN9
Column: mmc10.xlsx-Table_S9-Unnamed_9

Paper: PMC13382130
